Paper: PMC11770381
Source: Rummagene, which extracts columns of genes from supplementary tables. Genes are given as human symbols even where the study used another organism, and not in the table's order.

Column: jir-18-925.nxml-Table_1-IBD_Susceptibility_Gene
Genes (19): ATG16L1, CARD9, CCL2, CCL7, HCK, HGFAC, IFNGR2, IL18RAP, IL1R2, JAK2, LITAF, LRRK2, LSP1, MMP9, NCF4, NOD2, PTAFR, PTK2B, STAT3
